Source: Rummagene, which extracts columns of genes from supplementary tables. Genes are given as human symbols even where the study used another organism, and not in the table's order.

Genes (661): ABCF1, ACACA, ACAD10, ACADVL, ACOT2, ACSF2, ACSL5, ACTN1, ACVR1B, ACVR1C, ACVR2A, ADAR, ADD1, ADORA2A, AFDN, AHR, AKT1, AKT2, ALDH1L1, ALDH1L2, ALDH3A2, ALDH8A1, ALDOA, ALDOC, ANGPT2, APC, ARAF, AREG, ATG14, ATG7, ATP5MF, ATP5MG, ATP5PD, ATP6V1F, AURKA, B3GAT1, BATF, BATF3, BCL2, BCL2L1, BCL6, BID, BLK, BTBD6, BUB1, C3, CALM1, CARD10, CASP3, CASP8, CBR4, CCL1, CCL11, CCL13, CCL14, CCL15, CCL16, CCL17, CCL18, CCL19, CCL2, CCL20, CCL21, CCL22, CCL23, CCL24, CCL25, CCL26, CCL27, CCL28, CCL5, CCL7, CCL8, CCNC, CCR2, CCR4, CCR5, CCR6, CCR7, CCR8, CD14, CD160, CD163, CD19, CD1A, CD1D, CD200, CD209, CD22, CD244, CD247, CD27, CD274, CD276, CD28, CD300C, CD300E, CD300LF, CD33, CD38, CD3D, CD3E, CD3G, CD4, CD40, CD40LG, CD6, CD68, CD69, CD7, CD80, CD84, CD86, CD8A, CD8B, CD9, CD96, CD99, CDC26, CDC42, CDKN1A, CEACAM1, CEACAM3, CHMP3, CHMP4A, CIITA, CISH, CKAP5, CLCF1, CLDN1, CLDN23, CLDN3, CLDN4, CLDN7, CMIP, CMKLR1, COLEC12, COX16, COX19, COX4I1, COX5B, COX6B1, COX6C, COX7A2, COX7B, COX7C, COXFA4, CPA3, CPT1A, CPT1B, CREB1, CRLF2, CS, CSF2, CSF2RA, CSF3, CSF3R, CTLA4, CTNNA1, CTNNB1, CTNND1, CTSD, CTSW, CX3CL1, CX3CR1, CXCL1, CXCL10, CXCL11, CXCL12, CXCL13, CXCL14, CXCL16, CXCL2, CXCL3, CXCL5, CXCL6, CXCL8, CXCL9, CXCR3, CXCR4, CXCR5, CXCR6, CYBB, DAP3, DDIT4, DECR1, DGLUCY, DHFR2, DHRS4, DIABLO, DLL1, DOCK2, DUSP1, DVL2, EBI3, EGF, EGR1, ENTPD1, ENTPD2, EOMES, ERAP2, FAS, FASLG, FASN, FCAR, FCRL2, FH, FKBP1A, FLCN, FNIP1, FOS, FOSB, FOXO1, FOXP3, FPR1, FYN, G6PD, GADD45B, GART, GATA3, GFER, GFM1, GLS, GLS2, GNAI2, GNG10, GNLY, GOT1, GPI, GRK2, GRK4, GRPEL1, GZMA, GZMB, GZMH, GZMK, GZMM, HACD4, HADHB, HAVCR2, HDAC7, HDAC8, HDC, HIF1A, HK2, HK3, HMGCR, HSD11B1, HSPA9, HSPE1, ICAM1, ICOS, ICOSLG, ID2, IDH3A, IDO1, IDO2, IFI30, IFI35, IFI6, IFIT1, IFIT2, IFIT3, IFITM3, IFNA1, IFNAR1, IFNB1, IFNG, IFNGR1, IFNGR2, IGF1R, IKBKE, IKZF2, IKZF4, IL10, IL10RA, IL11, IL12A, IL12B, IL12RB1, IL12RB2, IL13, IL15, IL16, IL17A, IL17C, IL17F, IL18, IL18BP, IL19, IL1A, IL1B, IL1R1, IL1RN, IL2, IL20, IL21, IL21R, IL22, IL23A, IL23R, IL24, IL25, IL26, IL27, IL2RA, IL2RB, IL2RG, IL3, IL31, IL32, IL33, IL36A, IL36B, IL36G, IL36RN, IL37, IL38, IL3RA, IL4, IL4R, IL5, IL6, IL6R, IL6ST, IL7, IL7R, IL9, IRF1, IRF3, IRF4, IRF5, IRF6, IRF7, IRF8, IRF9, ISG15, ITGAM, ITGB2, JAG1, JAK1, JAK2, JUN, JUNB, KLRB1, KLRD1, KLRF1, KLRG1, KLRK1, KYAT1, LAG3, LAIR1, LAMP1, LAMP2, LAMTOR1, LAT, LCK, LDHA, LDHC, LEF1, LEFTY1, LIF, LILRA1, LILRA5, LILRB2, LILRB3, LILRB4, LNX1, LPAR6, LTA, LTB, MAF, MAGED1, MAML2, MAML3, MAP2K2, MAP2K7, MAP3K14, MAP3K7, MAPK12, MAPK3, MAX, MCAT, MDFIC, MDH2, MFN2, MICOS10, MID1IP1, MIF, MKI67, MMP2, MMP9, MPC2, MR1, MS4A1, MS4A2, MS4A4A, MT2A, MTCP1, MTHFD1, MTHFD1L, MTHFD2, MTHFR, MTHFS, MTOR, MX1, MYC, MYL9, NAA20, NBL1, NCAM1, NCAPD2, NCAPG2, NCAPH, NCOR2, NCR1, NCR2, NCR3, NDUFA1, NDUFA2, NDUFA6, NDUFAB1, NDUFB9, NEDD8, NEK2, NFAT5, NFATC1, NFATC2IP, NFIL3, NFKB2, NFKBIA, NKG7, NME1, NME2, NMT1, NOD2, NOTCH1, NOTCH2, NPRL3, NR3C1, NRDE2, NRF1, NRL, NSD2, NT5E, OAS1, OAS2, OAS3, OASL, OAT, OAZ1, OMA1, OPA1, OXSM, PARP1, PCCA, PCK2, PDCD1, PDCD1LG2, PDGFRA, PDHA1, PDK1, PDK3, PDPN, PECAM1, PFKFB4, PFKL, PFKP, PGAM1, PGK1, PHGDH, PIDD1, PIK3C3, PIK3R1, PIK3R2, PIK3R3, PKM, PLA2G4B, PLCB2, PLCB3, PLCG1, PML, PNOC, POLR2A, PPARA, PPARD, PPARGC1A, PPAT, PPIA, PPP2R5D, PPP3CA, PPT2, PRDM1, PRF1, PRICKLE3, PRKAB2, PRKCB, PRKCD, PROCR, PSAT1, PSMA2, PSMA3, PSMA6, PSMB10, PSPH, PTCD1, PTGDR2, PTGER2, PTGER4, PTGS1, PTGS2, PTK2B, PTPN6, PTPRC, PYCR1, PYCR2, PYCR3, RAC2, RAE1, RAG2, RAI1, RARB, RARG, RBX1, RDH10, RDH14, RDH5, RELA, RIMKLA, RNASEL, RORA, RORC, RPL23, RPL3, RPTOR, RUNX3, S100A12, SCD, SDHA, SDHB, SEC22B, SELL, SELPLG, SERINC1, SERINC3, SERINC4, SERPINB9, SGK3, SGO2, SH2D1A, SH3BP2, SHMT1, SHMT2, SIGLEC5, SIK1, SKP1, SLAMF6, SLAMF7, SLC25A20, SLC25A6, SLC27A3, SLC2A1, SLC2A11, SLC2A2, SLC3A2, SLC7A5, SMAD2, SMAD3, SMAD5, SMARCA4, SMC2, SMURF1, SOCS2, SOCS4, SOCS5, SOS2, SP100, SPIB, SRC, SRR, STAM, STAT1, STAT2, STAT3, STAT4, STAT5A, STAT5B, STAT6, STK11, STK11IP, TAOK2, TBC1D10B, TBP, TBX21, TCF7, TCL1A, TERT, TET2, TFAM, TFB2M, TFDP1, TFRC, TGFB1, TGFBR1, TGFBR2, TGIF2, TICAM1, TIGIT, TIMM17A, TIMM23, TIMP1, TKT, TLR2, TLR4, TLR9, TNF, TNFRSF10B, TNFRSF11A, TNFRSF17, TNFRSF18, TNFRSF4, TNFRSF9, TNFSF13B, TNFSF9, TOLLIP, TOMM6, TOX, TP53, TPR, TRAF3, TRAF5, TRAF6, TRAT1, TREM1, TRIM10, TRIM22, TRIM25, TRIM26, TRIM31, TRIM33, TRIM34, TSC2, TYK2, TYROBP, UBA5, UBB, UBE2F, UBE2I, UBE2V1, UQCR10, UQCRQ, USP15, USP18, VAV1, VAV3, VSIR, WAS, WDR45, XAF1, ZAP70, ZBTB16
Column: IH_2400008_Supplemental_2.csv--GeneSymbol

Paper: PMC11220740
